Paper: PMC11972460
Source: Rummagene, which extracts columns of genes from supplementary tables. Genes are given as human symbols even where the study used another organism, and not in the table's order.

Column: 13287_2025_4271_MOESM1_ESM.docx-4-Gene_name
Genes (16): ACTB, ARR3, CRX, GLYATL1, GNAT2, NRL, OPN1LW, OPN1MW, OPN1SW, POU5F1, PRPH2, RAX, RCVRN, RHO, RPL7, SAG
